Paper: PMC11339451
Source: Rummagene, which extracts columns of genes from supplementary tables. Genes are given as human symbols even where the study used another organism, and not in the table's order.

Column: 41598_2024_Article_70003.nxml-Table_1-Formulation_code
Genes (10): ATP5PF F10 F11 F12 F2 F3 F5 F7 F8 F9
